Paper: PMC10052289
Gene lists read by software from the paper's tables and supplementary files (Rummagene). Names were converted to human gene symbols, whatever the organism studied; row order is not kept.

Column: jcdd-10-00123.nxml--Unnamed_2
Caption: the current knowledge of the functional roles of the circRNAs that affect cardiac inflammation (**Table 2**)  List of circRNAs and their corresponding sponged microRNAs that, accordingly, affect the expression of distinct proteins and signaling pathways. circRNAs and proteins that are highlighted (in bold) correspond to those circRNAs and proteins that have been reported to physically interact with each other, i.e., by means of pull-down assaysProteinNFAM1PDE4DNLRP3-PAWRMCL1Foxo3SFRP5Kcnn3Dkk2KAT7TEAD4Neddl4, Ybx1APPPABP/MDC1
Genes (9): APP, KAT7, MCL1, NFAM1, NLRP3, PAWR, PDE4D, SFRP5, TEAD4
